Source: Rummagene, which extracts columns of genes from supplementary tables. Genes are given as human symbols even where the study used another organism, and not in the table's order.

Genes (21): ARHGAP12, ASXL1, CDYL, CFLAR, CYP24A1, FAM13B, FCHO2, GPATCH2L, GPI, HIPK3, LPAR1, NRIP1, OLFM1, PTK2, SPECC1, STK3, STX6, TULP4, TXNL1, UBXN7, XPO1
Column: AMS-15-36465.nxml--Gene_localization
Caption: to IMN patients’ urine exosomes and NC patients’ urine exosomes; 54 species were up-regulated (**Table IX**)  Up-regulated circRNAs between the IMN and NC groups in urinesnoU13SNORD112SNORA51GPISNORA31TXNL1TULP4SNORA25SNORD45SNORA75ASXL1SNORA48SNORA70UBXN7FAM13BOLFM1HIPK3SPECC1Y_RNAPTK2STK3NRIP1ARHGAP12GPATCH2LXPO1FCHO2STX6CFLARCYP24A1LPAR1CDYL

Paper: PMC6524185
